Source: Rummagene, which extracts columns of genes from supplementary tables. Genes are given as human symbols even where the study used another organism, and not in the table's order.

Genes (230): MTA1 TWIST1 ZNF155 FLT4 SNAPC1 KDR ID3 CSF2RB TCF19 TFRC GFRA2 SORCS1 FBXO44 COQ3 PLEKHB1 ETNPPL NCAM1 LBP CCL19 RBM15 XPC HNF4A KIR3DL1 GBE1 FGF3 ANKLE1 SEC23B TM9SF4 NRG1 KRT15 NCK1 ALX4 LIMK1 TNS3 KHSRP GLIS2 BMP2K SLC25A18 KCNK7 SOX10 CDA XBP1 THEM4 TFF1 FURIN CES1 CCDC85B SSRP1 SPATA21 CCL11 FOXJ3 PDPN ZNF214 HOXC4 CCNL1 SERPINA4 CYP1A2 YKT6 PPP2R3C BLNK CD302 H3-4 POU3F3 COL23A1 MRPL50 NAA38 CDH12 FAM117A ARHGAP11A KRTAP1-1 UTF1 CSF2 NR2E1 SCD5 DNMT3L CFHR2 GDNF HAND2 FYN HGFAC POU3F2 SERPINA10 SAP130 CPXCR1 CHGB SEMA6A PTPN11 PIGS ITM2C MBNL2 PRSS1 POLR3H SPAST CXCL11 DLX5 ORC1 BMPR1B PIF1 CCL5 OGFOD1 IFT27 KRT6B CLCNKA IL17B IL22RA1 CDK12 NR2F2 ADAM18 ALKBH1 HEYL CYP8B1 FOXA1 PPME1 LMNB2 MT1X WDFY2 ITIH3 PRB4 AASS PLA2G2D CEACAM1 MRE11 APOA2 CREBL2 SPTBN1 NR2C2 ZNF300 ACOX1 H4C12 CISH RHEBL1 SOX8 PEX13 PUS3 HADH GABPA SIL1 CCNE1 ORC2 APOA5 SEMA3C NR5A1 KRT20 SOX11 TMED10 SLC19A3 ABCC3 HNF1A KITLG SMAD9 WRNIP1 TIE1 TRUB2 RPS18 PHYHD1 HAO1 SIPA1 PHOX2A H2AC1 TMEM51 HAND1 PAPPA CCR3 CBL SHOX2 SGK2 SLC31A1 NPC1L1 ID4 ASPA AHSG LCP2 PRDM2 CCM2 SLCO1C1 ZBTB20 ST8SIA4 MYOD1 VSIG2 PRRG2 CES3 ABHD6 EIF4EBP2 EXOC8 SLC17A2 DHDDS DNMT1 MYO3A APOC3 TMEM43 LY6E PAX8 PLGLB2 TMEM179 PSRC1 CYP2D6 BPGM MARCHF8 ELF3 CENPB EPC1 ASGR1 PABPC3 COQ6 SCN9A MCM7 PPP1R15A MRTO4 KLF11 ACADVL DCAF7 PCNP GPR37 SON OSBP CYP11A1 ALX1 SEMA3G EVC C1S APCDD1 GFRA1 PROX1 ANGPTL3 ADAMTS4 MFSD11 IGFBP1 DOCK1 G0S2 FAM47B
Column: srep22722-s4.xls-Sheet1-Gene_Symbol
Caption: Supplymentary Table S3

Genes (28): CCL11 ID4 NRG1 IL22RA1 EVC SOX11 CPXCR1 SLC17A2 NCAM1 SLC19A3 CYP2D6 ITIH3 PROX1 SERPINA4 NPC1L1 MRTO4 FLT4 SLC31A1 GDNF MYO3A ALX1 HAND2 GFRA1 PHYHD1 HAND1 KDR UTF1 SORCS1
Column: srep22722-s5.xls-Sheet1-ID
Caption: Supplymentary Table S4

Genes (25): UTF1 CYP2D6 PROX1 MYO3A ID4 HAND2 NPC1L1 GFRA1 SOX11 SERPINA4 KDR GDNF SORCS1 HAND1 NRG1 CCL11 EVC IL22RA1 NCAM1 CPXCR1 SLC17A2 ALX1 ITIH3 FLT4 MRTO4
Column: srep22722.nxml--Symbol
Caption: Therefore 25 shared markers were regarded as stable cancer candidate biomarkers for further analysis. (**Table 2**)  Age-associated cancer markers in various cancersHAND2GDNFALX1UTF1FLT4KDRHAND1ID4PROX1SOX11MYO3ANCAM1EVCNRG1GFRA1SORCS1SLC17A2IL22RA1CCL11CYP2D6NPC1L1SERPINA4CPXCR1ITIH3MRTO4

Paper: PMC4779991
